Paper: PMC8942277
Source: Rummagene, which extracts columns of genes from supplementary tables. Genes are given as human symbols even where the study used another organism, and not in the table's order.

Column: pcbi.1009926.s040.xlsx-Sheet1-GSE10320
Caption: For GSE10320 and GSE46691, we identified the 50 top-ranked genes, averaged across all algorithms (**S7 Data**)  Top 50 genes according to average rank across feature-selection algorithms for GSE10320 and GSE46691.(XLSX)  Click here for additional data file
Genes (50): EIF2D, TENM1, ITGA7, CIRBP, GGA3, FBXL12, ACSM3, UBE4B, CKAP4, PITPNM1, MRM2, QSOX1, SPPL2B, USH2A, RBMX2, TXNL1, H2AC25, CTH, KITLG, APLP1, ICAM1, TRIM28, POMGNT1, ASTE1, MDN1, KPNA6, BCAS1, ABCB7, PLD3, NES, TTC19, CYP2W1, SS18L2, FBXL4, SYF2, TOX3, GBE1, NPY, ADD2, VAMP4, NFYC, PRSS8, RUNDC3B, PLBD1, PTPRH, HSPB6, MYB, OSTM1, GFUS, WLS

Column: pcbi.1009926.s040.xlsx-Sheet1-GSE46691
Genes (49): TRNT1, TAF2, NRP1, NUSAP1, KHDRBS3, RAPGEF4, SIDT1, SCN7A, GMNN, AZGP1, DCUN1D1, UBR5, CHRNA2, MYBPC1, ARFGEF1, SQLE, GNPTAB, ENTREP1, GLO1, SMC4, KIF21A, LPGAT1, CBX3, LTF, TPX2, CD276, ALDH1A2, RAD23B, ENSA, CENPF, RNF19A, STMN1, AKAP7, GRK3, RPS6KA6, TRAM1, TOP2A, PRC1, SCIN, SFRP4, NDUFA5, CAMK2N1, DEGS1, STAU2, RAD21, NVL, EAPP, LRRN1, ANO7
